Source: Rummagene, which extracts columns of genes from supplementary tables. Genes are given as human symbols even where the study used another organism, and not in the table's order.

Genes (23): CDKN1A, CLDN18, H3-3A, CD5L, TP53, ZFHX3, KRAS, PTEN, NCOR1, FGFR3, PIK3R1, KMT2C, PTCH2, AKAP9, ATRX, SETD2, EPHB1, EGFR, BRAF, ATR, BLM, APC, NOTCH2
Column: ns-2346210-105-Supplementary-Table-2.xlsx-supplementary_Table_S2-Gene_Symbol
Caption: KRAS (7.02%), EGFR (3.38%), BRAF (5.34%), MLL3 (1.85%), PTEN (1.46%) and CDKN1A (21.05%), respectively (**Supplementary Table 2**)

Genes (30): SDHB, AURKA, WIPF1, RFC1, TRPC5, H2BC5, DHX35, NUP98, CSF1, ABCA13, GNAQ, NF2, FAS, PTPN2, CCNB3, MSH4, TET1, HSPA8, SLIT1, PDCD1LG2, POLD1, FN1, CHD6, SRSF7, EIF4A2, IRF2, MCL1, ANKRD30A, LAMA2, ERCC3
Column: ns-2346210-105-Supplementary-Table-1.xlsx-Sheet1-1021_cancer_related_genes_on_the_1021-panel
Caption: Cancer Genome Atlas (TCGA, https://cancergenome.nih.gov/) were involved. All included 1,021 genes are shown in **Supplementary Table 1**  1021 cancer related genes on the 1021-panel

Genes (30): TET2, FNDC4, POLE, LATS1, SDHC, ABCB1, SLIT2, OBSCN, IRF4, TRRAP, HSPD1, CSF1R, H2BC11, AURKB, ANKRD30B, EIF4G3, DHX9, PDE4DIP, RGS3, BRD2, PTPRB, NFATC4, MCM3, CHD8, WNK1, GNAS, ERCC4, STAG1, CCND1, FASLG
Column: ns-2346210-105-Supplementary-Table-1.xlsx-Sheet1-Unnamed_1
Caption: Cancer Genome Atlas (TCGA, https://cancergenome.nih.gov/) were involved. All included 1,021 genes are shown in **Supplementary Table 1**  1021 cancer related genes on the 1021-panel

Genes (31): AXIN1, POLQ, APC, FAT1, FOXA1, DIAPH1, BRD3, CHD9, MSN, MDC1, SLX4, HSPH1, GNG2, LATS2, SDHD, CCND2, IRF6, CSF3R, WNT5A, PTPRD, NFE2L2, TSC1, ELAC2, OGDH, PDGFB, STAG2, ABCC1, RHEB, ERCC5, H2BC12, TFDP1
Column: ns-2346210-105-Supplementary-Table-1.xlsx-Sheet1-Unnamed_2
Caption: Cancer Genome Atlas (TCGA, https://cancergenome.nih.gov/) were involved. All included 1,021 genes are shown in **Supplementary Table 1**  1021 cancer related genes on the 1021-panel

Genes (31): FOXA2, H2BC17, LCP1, ERG, ABCC11, TFDP2, BRD4, NFE2L3, MSR1, OMD, RHOA, STAT1, WRN, DICER1, TSC2, CCND3, AXIN2, MDM2, SMAD2, CILK1, CSMD1, PTPRK, SEC31A, APEX1, GPC3, IRS1, CHEK1, ELF1, FAT2, PDGFRA, POM121
Column: ns-2346210-105-Supplementary-Table-1.xlsx-Sheet1-Unnamed_3
Caption: Cancer Genome Atlas (TCGA, https://cancergenome.nih.gov/) were involved. All included 1,021 genes are shown in **Supplementary Table 1**  1021 cancer related genes on the 1021-panel

Genes (31): LEF1, STAT3, APOBEC3B, CHEK2, WSCD2, ELF3, FOXL2, H3C2, FAT3, ERRFI1, BRIP1, POM121L12, ABCC2, MST1R, TSHR, CSMD3, TFE3, SEMA3A, ADGRA2, PTPRO, RHOH, ICOSLG, CCNE1, PDGFRB, DIS3L2, MDM4, NFKBIA, AXL, SMAD3, IRS2, OPCML
Column: ns-2346210-105-Supplementary-Table-1.xlsx-Sheet1-Unnamed_4
Caption: Cancer Genome Atlas (TCGA, https://cancergenome.nih.gov/) were involved. All included 1,021 genes are shown in **Supplementary Table 1**  1021 cancer related genes on the 1021-panel

Genes (31): AR, RHOT1, PTPRS, CCT3, SMAD4, GPS2, ITGB3, OR11G2, STK11, TSHZ2, BRSK1, PDILT, NKX2-1, CHFR, ABCG2, B2M, TGFBR1, H3C3, LGALS8, ESR1, ID3, DLC1, CSNK1A1, FOXO1, FAT4, SEMA3E, POT1, ELMO1, WT1, MECOM, MTHFR
Column: ns-2346210-105-Supplementary-Table-1.xlsx-Sheet1-Unnamed_5
Caption: Cancer Genome Atlas (TCGA, https://cancergenome.nih.gov/) were involved. All included 1,021 genes are shown in **Supplementary Table 1**  1021 cancer related genes on the 1021-panel

Genes (31): FBXW7, WWOX, RICTOR, DMD, CCT5, ELN, SUCLG1, SMARCA4, IDH1, ARAF, OR2T4, BRWD1, LIFR, POU2AF1, PDK1, H3C4, FOXO3, MED12, ESR2, PTPRT, MTOR, SEMA6A, CHI3L1, GPX1, ITK, CSNK1G3, BAP1, TGFBR2, NKX3-1, ABL1, TSHZ3
Column: ns-2346210-105-Supplementary-Table-1.xlsx-Sheet1-Unnamed_6
Caption: Cancer Genome Atlas (TCGA, https://cancergenome.nih.gov/) were involved. All included 1,021 genes are shown in **Supplementary Table 1**  1021 cancer related genes on the 1021-panel

Genes (31): BTK, SMARCB1, PTPRU, TTF1, EME2, PER1, ETS1, CTCF, MEF2B, CHN1, PPM1D, ABL2, WWP1, THBS2, ITSN1, ARAP3, GRB7, H3C7, SUCLG2, ADGRL2, IDH2, RINT1, CCT6B, DNAH6, SERPINA7, BARD1, FCGR1A, NLRC3, FOXP1, MTRR, OR4A15
Column: ns-2346210-105-Supplementary-Table-1.xlsx-Sheet1-Unnamed_7
Caption: Cancer Genome Atlas (TCGA, https://cancergenome.nih.gov/) were involved. All included 1,021 genes are shown in **Supplementary Table 1**  1021 cancer related genes on the 1021-panel

Genes (31): CIC, H3C8, TUBA3C, MUC5B, FOXQ1, ARFGEF1, SUFU, TJP1, NOD1, WWP2, IFITM3, CTLA4, ETV1, BAZ2B, GRIN2A, MEF2C, CD22, OR4C6, FCGR2A, BTLA, JAK1, SERPINB3, RAB35, RIT1, PPP1R17, ACACA, COL26A1, LPP, PGR, SMARCD1, DNAJB1
Column: ns-2346210-105-Supplementary-Table-1.xlsx-Sheet1-Unnamed_8
Caption: Cancer Genome Atlas (TCGA, https://cancergenome.nih.gov/) were involved. All included 1,021 genes are shown in **Supplementary Table 1**  1021 cancer related genes on the 1021-panel

Genes (31): SERPINB4, IFNG, ARFGEF2, BBC3, LRP1B, PPP2R1A, OR5L2, EML4, ETV5, H3C10, JAK2, XIAP, TUBB3, FRMPD4, NOS3, SULT1A1, SMARCE1, RAC1, DNM2, CD274, BUB1, CTNNA1, PHF1, ACIN1, MEN1, GRM3, MUTYH, CIITA, FCGR2B, TLE1, RNASEL
Column: ns-2346210-105-Supplementary-Table-1.xlsx-Sheet1-Unnamed_9
Caption: Cancer Genome Atlas (TCGA, https://cancergenome.nih.gov/) were involved. All included 1,021 genes are shown in **Supplementary Table 1**  1021 cancer related genes on the 1021-panel

Genes (31): GSK3B, SUZ12, CLDN18, FUBP1, RAC2, CTNNA2, DNMT1, ETV6, BBS9, SMC1A, NOTCH1, JAK3, MET, H3C11, ARHGAP29, TLL2, PPP6C, RNF43, FCGR3A, TUSC3, MYC, LRP2, PHF6, XPC, EMSY, EP300, SETBP1, CD33, OR6F1, ACTB, IFNGR1
Column: ns-2346210-105-Supplementary-Table-1.xlsx-Sheet1-Unnamed_10
Caption: Cancer Genome Atlas (TCGA, https://cancergenome.nih.gov/) were involved. All included 1,021 genes are shown in **Supplementary Table 1**  1021 cancer related genes on the 1021-panel

Genes (31): NOTCH2, FCRL4, TXNIP, EPAS1, BCAS1, JARID2, IGF1, ARHGAP35, GSTM5, MGA, CTNNB1, MYCL, PIK3C2A, FUS, ROBO1, CLP1, CD5L, LRP4, SMC1B, EWSR1, H4C9, TLR4, KNSTRN, XPO1, P2RY8, PRDM1, SVEP1, DNMT3A, RAD21, ACTG1, SETD2
Column: ns-2346210-105-Supplementary-Table-1.xlsx-Sheet1-Unnamed_11
Caption: Cancer Genome Atlas (TCGA, https://cancergenome.nih.gov/) were involved. All included 1,021 genes are shown in **Supplementary Table 1**  1021 cancer related genes on the 1021-panel

Genes (31): MIB1, EXT1, NUTM1, TLX3, LRP5, SYK, ACTG2, NOTCH3, DNMT3B, JUN, ARID1A, GSTP1, FGF10, P4HB, EPC1, TYMS, CLSPN, SMO, FXR1, PRDM16, BCL10, SETDB1, ROBO2, XRCC1, MYCN, H3-4, IGF1R, CTNND1, CD74, PIK3C2B, RAD50
Column: ns-2346210-105-Supplementary-Table-1.xlsx-Sheet1-Unnamed_12
Caption: Cancer Genome Atlas (TCGA, https://cancergenome.nih.gov/) were involved. All included 1,021 genes are shown in **Supplementary Table 1**  1021 cancer related genes on the 1021-panel

Genes (31): TYR, EPCAM, KALRN, C1QA, ACVR1B, FYN, GUSB, RAD51, FGF12, EXT2, CUL3, TMEM127, NOTCH4, SYNCRIP, XRCC2, SNCAIP, MIOS, ARID1B, MYD88, PREX2, BCL11A, CLTC, PIK3C2G, IGF2, ROBO3, HLA-A, LRP6, PABPC1, SF1, CDA, DOCK2
Column: ns-2346210-105-Supplementary-Table-1.xlsx-Sheet1-Unnamed_13
Caption: Cancer Genome Atlas (TCGA, https://cancergenome.nih.gov/) were involved. All included 1,021 genes are shown in **Supplementary Table 1**  1021 cancer related genes on the 1021-panel

Genes (31): PIK3C3, CUX1, ARID2, EZH2, SF3A1, MYH11, CDC73, RAD51B, XRCC3, LRRC7, HLA-B, C1S, U2AF1, ACVR2A, H3-3A, IGF2R, ROCK1, PRF1, EPHA1, PABPC3, FGF14, KAT6A, CNOT3, MITF, BCL11B, DOCK7, FZD1, TMEM132D, SYNE1, NPM1, SNTG1
Column: ns-2346210-105-Supplementary-Table-1.xlsx-Sheet1-Unnamed_14
Caption: Cancer Genome Atlas (TCGA, https://cancergenome.nih.gov/) were involved. All included 1,021 genes are shown in **Supplementary Table 1**  1021 cancer related genes on the 1021-panel

Genes (31): G3BP1, HLA-C, BCL2, UBE2D2, CDH1, TAF1, PAG1, KAT6B, C3orf70, PIK3CA, SF3B1, IGLL5, PRKAA1, CXCR4, MYH14, ACVRL1, DOT1L, EPHA2, EZR, CNOT4, ARID4B, NQO1, MRTFA, H3-3B, FGF19, SNX29, TMPRSS2, RAD51C, ROS1, YAP1, LRRK2
Column: ns-2346210-105-Supplementary-Table-1.xlsx-Sheet1-Unnamed_15
Caption: Cancer Genome Atlas (TCGA, https://cancergenome.nih.gov/) were involved. All included 1,021 genes are shown in **Supplementary Table 1**  1021 cancer related genes on the 1021-panel

Genes (30): SOCS1, LYN, DPYD, FGF23, MYH9, CDH11, H3-5, CYBA, EPHA3, SFPQ, TNFAIP3, BCL2A1, PAK1, RPGR, G3BP2, TAF15, UBR5, ARID5B, PRKAR1A, F8, YY1AP1, CNTN1, LSMEM1, IKBKE, RAD51D, HLF, NR1I2, KCNJ5, PIK3CB, ADAM29
Column: ns-2346210-105-Supplementary-Table-1.xlsx-Sheet1-Unnamed_16
Caption: Cancer Genome Atlas (TCGA, https://cancergenome.nih.gov/) were involved. All included 1,021 genes are shown in **Supplementary Table 1**  1021 cancer related genes on the 1021-panel

Genes (30): FGF3, ZBTB16, C8orf34, BCL2L1, LZTS1, MYO3A, PIK3CG, GAB2, PRKCB, EPHA4, SOD2, IKZF1, KCNQ2, NR2F2, RPS6KB1, AMER1, ADAMTS5, CDH18, HMCN1, CYLD, SGCZ, RAD52, TAF1L, HCLS1, CNTN5, DRGX, UGT1A1, TNFRSF14, ARNT, PAK3
Column: ns-2346210-105-Supplementary-Table-1.xlsx-Sheet1-Unnamed_17
Caption: Cancer Genome Atlas (TCGA, https://cancergenome.nih.gov/) were involved. All included 1,021 genes are shown in **Supplementary Table 1**  1021 cancer related genes on the 1021-panel

Genes (30): NR4A2, TAL1, IKZF2, BCL2L11, PRKCI, CDH23, GABRA6, HNF1A, ADCY1, FAM131B, KMT2A, TNFSF11, SOS1, SGK1, MYOD1, RPS6KB2, PIK3R1, FGF4, CACNA1E, RAD54B, ASCL4, HCN1, ZC3H11A, KDM2B, CNTNAP1, CYP19A1, MACF1, DTX1, UMPS, EPHA5
Column: ns-2346210-105-Supplementary-Table-1.xlsx-Sheet1-Unnamed_18
Caption: Cancer Genome Atlas (TCGA, https://cancergenome.nih.gov/) were involved. All included 1,021 genes are shown in **Supplementary Table 1**  1021 cancer related genes on the 1021-panel

Genes (30): UPF3B, PIK3R2, BCL3, PRKN, FGF6, NRAS, FAM135B, AFF1, GALNT12, HDAC1, ZFHX3, ASH1L, CADM2, CYP1A1, SH2B3, RAD54L, KDM5A, SOX10, HNF1B, CDK12, CNTNAP5, TBL1XR1, EPHA7, MAD1L1, TNN, RPTOR, DUSP22, PRKDC, NAP1L1, IKZF3
Column: ns-2346210-105-Supplementary-Table-1.xlsx-Sheet1-Unnamed_19
Caption: Cancer Genome Atlas (TCGA, https://cancergenome.nih.gov/) were involved. All included 1,021 genes are shown in **Supplementary Table 1**  1021 cancer related genes on the 1021-panel

Genes (30): MAF, ASMTL, GATA1, RAF1, TBX15, AFF2, USH2A, DYSF, HNRNPDL, NAV3, SOX17, BCL6, CDK13, COL1A1, ZFP36L1, PARP1, KMT2C, NRG1, TOP1, EPHB1, PIM1, RSPO2, HDAC4, CALR, PRRX1, CYP1B1, FGFR1, KDM5C, IL10, SH2D1A
Column: ns-2346210-105-Supplementary-Table-1.xlsx-Sheet1-Unnamed_20
Caption: Cancer Genome Atlas (TCGA, https://cancergenome.nih.gov/) were involved. All included 1,021 genes are shown in **Supplementary Table 1**  1021 cancer related genes on the 1021-panel

Genes (30): KDM6A, TOP2A, ZFP36L2, COL2A1, PRX, GATA2, FGFR2, AFF3, TBX22, HDAC9, RSPO3, SOX2, HOXA11, ABRAXAS1, RANBP2, ASPM, CDK4, SH3PXD2A, CYP2A13, PKD1L2, IL1RAPL1, E2F3, BCL9, EPHB2, CAMTA1, USP6, NBN, MAGI2, NRP2, PASK
Column: ns-2346210-105-Supplementary-Table-1.xlsx-Sheet1-Unnamed_21
Caption: Cancer Genome Atlas (TCGA, https://cancergenome.nih.gov/) were involved. All included 1,021 genes are shown in **Supplementary Table 1**  1021 cancer related genes on the 1021-panel

Genes (31): ASTN1, GATA3, HECW1, CARD11, SHH, USP8, IL21R, BCOR, HOXA13, ZFPM2, NRXN1, KDR, FGFR3, MLLT3, SOX9, EPHB4, PKHD1, RUNX1, COL5A1, CYP2C8, TP53, PAX3, PSG2, TBX3, CDK6, NCAM2, TENT5C, AHNAK, RARA, EBF1, MAML2
Column: ns-2346210-105-Supplementary-Table-1.xlsx-Sheet1-Unnamed_22
Caption: Cancer Genome Atlas (TCGA, https://cancergenome.nih.gov/) were involved. All included 1,021 genes are shown in **Supplementary Table 1**  1021 cancer related genes on the 1021-panel

Genes (31): BCORL1, PLAG1, ELOC, HEY1, KEAP1, IL6, PAX5, EPHB6, HOXA3, NCF2, MMP11, SPEN, GFRAL, CASP1, SI, AKAP9, PSIP1, FGFR4, NSD1, RASA1, BRINP3, CYP2D6, RUNX1T1, TP53BP1, MAML3, CDK8, ZIC3, VEGFA, ASXL1, COL5A2, ECT2L
Column: ns-2346210-105-Supplementary-Table-1.xlsx-Sheet1-Unnamed_23
Caption: Cancer Genome Atlas (TCGA, https://cancergenome.nih.gov/) were involved. All included 1,021 genes are shown in **Supplementary Table 1**  1021 cancer related genes on the 1021-panel

Genes (31): VEZF1, RASGRP1, FANCA, HGF, BCR, HOXA9, PAX7, EED, IL6ST, RUNX2, EPOR, NTHL1, SPOP, TCF12, CYP3A4, SIN3A, GIGYF1, MMP2, ASXL2, COL5A3, AKT1, NCF4, MAP2K1, FH, CDKN1A, ZMAT3, PSMB1, CASP8, TP63, KEL, PLCB1
Column: ns-2346210-105-Supplementary-Table-1.xlsx-Sheet1-Unnamed_24
Caption: Cancer Genome Atlas (TCGA, https://cancergenome.nih.gov/) were involved. All included 1,021 genes are shown in **Supplementary Table 1**  1021 cancer related genes on the 1021-panel

Genes (31): RXRA, CASQ2, AKT2, ATIC, ZNF217, H1-2, VHL, PBRM1, COPS2, CYP3A5, PLCG1, CDKN1B, NCK1, NTM, SPRR3, IL7R, RB1, PSMB5, MN1, TP73, KIF5B, EEF1A1, TCF3, SLC16A1, BIRC3, GKN2, MAP2K2, HOXB13, FLCN, EPPK1, FANCC
Column: ns-2346210-105-Supplementary-Table-1.xlsx-Sheet1-Unnamed_25
Caption: Cancer Genome Atlas (TCGA, https://cancergenome.nih.gov/) were involved. All included 1,021 genes are shown in **Supplementary Table 1**  1021 cancer related genes on the 1021-panel

Genes (30): DAXX, RYR1, SPSB4, FLG, IMPG1, BLM, SLC1A2, ZNF384, FANCD2, EPS15, AKT3, NCOA3, TCF4, NTRK1, PTCH1, TPM3, KIT, CBFB, EGFL7, MNDA, H1-3, HOXC13, CPS1, VIM, GLB1L3, MAP2K4, CDKN2A, PLCG2, PC, RBL1
Column: ns-2346210-105-Supplementary-Table-1.xlsx-Sheet1-Unnamed_26
Caption: Cancer Genome Atlas (TCGA, https://cancergenome.nih.gov/) were involved. All included 1,021 genes are shown in **Supplementary Table 1**  1021 cancer related genes on the 1021-panel

Genes (31): TPR, SPTA1, BMPR1A, NTRK2, ALB, FANCE, ATP11B, MNX1, GLI1, CREBBP, CBL, EGFR, PTCH2, TCF7L2, VTCN1, PCDH18, PLK1, FLI1, SLC22A16, HOXD11, RBM10, MAP3K1, ERBB2, NCOA4, H1-4, ZNF521, ING1, DCC, CDKN2B, RYR2, KLF4
Column: ns-2346210-105-Supplementary-Table-1.xlsx-Sheet1-Unnamed_27
Caption: Cancer Genome Atlas (TCGA, https://cancergenome.nih.gov/) were involved. All included 1,021 genes are shown in **Supplementary Table 1**  1021 cancer related genes on the 1021-panel

Genes (30): TCL1A, BMPR2, SRC, PCK1, MAP3K13, KLHL6, EGR3, DDR1, INHBA, H2AC6, MPL, GLI2, FANCF, RECQL, ALK, ZNF638, CBLB, SLC67A1, TRAF2, CDKN2C, ATP12A, PTEN, PLXNA1, FLNC, ERBIN, WASF3, HOXD13, NTRK3, SBDS, NCOR1
Column: ns-2346210-105-Supplementary-Table-1.xlsx-Sheet1-Unnamed_28
Caption: Cancer Genome Atlas (TCGA, https://cancergenome.nih.gov/) were involved. All included 1,021 genes are shown in **Supplementary Table 1**  1021 cancer related genes on the 1021-panel

Genes (31): ERBB3, HRAS, AMOT, FLT1, DDR2, TEC, PLXNB2, RECQL4, NCOR2, CEBPA, H2AC11, BNC2, KLK1, SRD5A2, MRE11, PTGS1, MAPK1, CBR1, EIF1AX, SLC22A2, FANCG, PCSK6, CRKL, WDR90, GLI3, SCUBE2, INPP4A, ATP1A1, NUMA1, ZNF750, TRAF7
Column: ns-2346210-105-Supplementary-Table-1.xlsx-Sheet1-Unnamed_29
Caption: Cancer Genome Atlas (TCGA, https://cancergenome.nih.gov/) were involved. All included 1,021 genes are shown in **Supplementary Table 1**  1021 cancer related genes on the 1021-panel

Genes (30): CHD1, REL, H2AC16, MAPK3, INPP4B, EIF2AK3, GMPS, ANGPT1, NUP107, HSD3B1, TRIM24, BPTF, FANCL, WDTC1, ERBB4, PCSK7, FLT3, KRAS, ATP2B3, DDX3X, SRGAP1, ZNF804B, TENM3, SDC4, NCSTN, PTGS2, MS4A1, CRLF2, SLC22A3, CBR3
Column: ns-2346210-105-Supplementary-Table-1.xlsx-Sheet1-Unnamed_30
Caption: Cancer Genome Atlas (TCGA, https://cancergenome.nih.gov/) were involved. All included 1,021 genes are shown in **Supplementary Table 1**  1021 cancer related genes on the 1021-panel

Genes (27): LRTM3, AGO3, PDCD1, FLT4, FANCM, NDUFA13, RELN, ATR, BRAF, KRTAP5-5, CHD1L, HSP90AA1, PTPN11, NSD2, SLC34A2, CRNKL1, SRGAP3, H2AC17, DDX5, MAX, ANK3, NUP210, INPPL1, ERCC1, SDHA, GNA11, TRIM58
Column: ns-2346210-105-Supplementary-Table-1.xlsx-Sheet1-Unnamed_31
Caption: Cancer Genome Atlas (TCGA, https://cancergenome.nih.gov/) were involved. All included 1,021 genes are shown in **Supplementary Table 1**  1021 cancer related genes on the 1021-panel

Genes (27): DEK, ERCC2, INSR, CRTC1, PDCD11, SDHAF2, HSP90AB1, NUP93, CCNA1, TRIO, CHD4, TERT, PNRC1, EIF3A, ANKRD11, L3MBTL1, ATRX, FMN2, NSD3, FAP, NF1, GNA13, PTPN13, SRSF2, MCC, RET, SLCO1B3
Column: ns-2346210-105-Supplementary-Table-1.xlsx-Sheet1-Unnamed_32
Caption: Cancer Genome Atlas (TCGA, https://cancergenome.nih.gov/) were involved. All included 1,021 genes are shown in **Supplementary Table 1**  1021 cancer related genes on the 1021-panel

Paper: PMC10323353
